Paper: PMC8541317
Gene lists read by software from the paper's tables and supplementary files (Rummagene). Names were converted to human gene symbols, whatever the organism studied; row order is not kept.

Column: peerj-09-12370-s001.xlsx-SARS-CoV-2_perturbation_dif-name; peerj-09-12370-s001.xlsx-SARS-CoV-2_perturbation_dif-identifier
Caption: Analysis results of SARS-CoV1/2 and functional annotation analysis of genes and miRNAs in SARS-CoV-21. Functional enrichment results of genes lost perturbation ability in presence of SARS-CoV-22. Functional enrichment results of genes which were affected by genes lost perturbation ability in presence of SARS-CoV-23. Functional enrichment results of miRNAs gained perturbation ability in presence of SARS-CoV-24. Genes and miRNAs which had differentiated perturbation ability in presence of SARS-CoV-15. Genes and miRNAs which had differentiated perturbation ability in presence of SARS-CoV-2  Click here for additional data file
Genes (194): CCNG2, SMARCC1, FLOT1, FHIT, JAZF1, SIRT1, ACVR2B, TLR4, CTNNBIP1, CKB, TCEAL1, CHEK2, PLAG1, RARB, NRP2, SNCA, TCF4, ADAM17, PRPF38A, LEPR, PDGFA, BCL2L2, SERPINB5, TM4SF1, CCNE2, CLOCK, RAB14, SIRT3, ZNF350, ARFGEF1, ISL1, SIX1, RDH10, DMD, BMF, TRIM33, TRIM68, THSD7A, OSTF1, ECHS1, EPN2, IL10, MEOX2, IL6R, MUC1, MAP3K8, SERBP1, OPRM1, HNF4G, CD82, HBEGF, GPD1L, HOXB8, BCL6, FOS, FUT2, ATG4A, IL1A, ZBTB2, NEK2, HOXA9, ADAR, DUSP2, ELF4, BTRC, DNMT3B, FLT1, SIAH1, DUSP4, TGFBR3, COL16A1, KLF13, GNAI1, MTHFD1, CPEB1, SDHD, ACVR2A, RAD51, SKP2, HBP1, MACC1, CBX7, SPRY2, RHOBTB1, PINK1, PHLPP2, CCNJ, LLGL1, OLFM4, SCO2, MTFR1, PLOD2, ANGPTL4, SH3BGRL, UBE2F, TET1, BCL9, STAT5A, ARRDC3, RNASEL, CORO1A, ADCY9, MTHFR, FOSB, CPEB2, ATR, ACVR1B, EIF5A2, E2F5, DKK3, SPRED2, ARHGAP19, PAX8, MXI1, IL12RB2, SPRY4, KIF20B, MBNL3, ANKRD46, DIMT1, NKRF, MAP3K10, ATG2B, MAPK7, ARID3A, TMEM92, KLF4, LAMTOR5, GEMIN2, TRAPPC2B, DAB2, HOXA5, SATB2, ERCC4, CYP2C9, NOTCH1, SPRY1, MGMT, TNF, DIRAS3, RIN2, ABCG1, PDCD4, ATG7, DPYD, HAS2, E2F2, RNF2, PXN, CPEB3, EHD2, PPM1D, BAX, MYBL1, YWHAG, PADI2, CDK3, TGFBR1, KLF11, FZD6, OXTR, IL12A, NR5A2, CCNB1, CCL2, PIK3C2B, NOB1, SMAD7, CXCR4, PRKCH, TRIM8, DND1, PTK2B, NRG1, PTPA, AQP3, FSTL1, MMP16, TGFB1, PFN1, PDK1, BNIP3, TMEM64, GATA2, HDAC9, RAB23, MYLIP, UQCRFS1, LPAR1, LRIG1, CD47, RASGRP1, MAP3K5, ATXN1
